Paper: PMC3749491
Source: Rummagene, which extracts columns of genes from supplementary tables. Genes are given as human symbols even where the study used another organism, and not in the table's order.

Column: fmicb-04-00234.nxml--Proteins
Caption: Table **1**  Physical and functional interaction shared by Tax and CIITACREBNF-YBTFIIDCBP, p300PCAFHDAC1BRG1CARM1P-TEFb
Genes (7): CARM1, CREB1, HDAC1, KAT2B, NFYB, SMARCA4, TBP
